Paper: PMC4167472
Source: Rummagene, which extracts columns of genes from supplementary tables. Genes are given as human symbols even where the study used another organism, and not in the table's order.

Column: v1.xml-TABLE_I-Gene
Genes (21): ALMS1, ASL, ATM, BBS1, CTNS, DOCK6, F7, FAH, GALC, GLB1, HGD, IDUA, KCNQ1, PMM2, RPS19, SBDS, SMPD1, SPINK5, TCIRG1, WFS1, WRN
